Paper: PMC12562411
Gene lists read by software from the paper's tables and supplementary files (Rummagene). Names were converted to human gene symbols, whatever the organism studied; row order is not kept.

Column: genes-16-01212.nxml-Table_3-Gene
Genes (13): TTLL5, PRPF31, IFT140, BEST1, CHM, PRPF3, USH2A, DHDDS, RHO, PDE6B, SNRNP200, RPGR, EFEMP1

Column: genes-16-01212.nxml-Table_4-Gene
Genes (5): C1QTNF5, MFRP, RS1, NR2E3, CRB1
